Paper: PMC10362055
Gene lists read by software from the paper's tables and supplementary files (Rummagene). Names were converted to human gene symbols, whatever the organism studied; row order is not kept.

Column: 41467_2023_39934_MOESM7_ESM.xlsx-Fig_S4-Unnamed_0; 41467_2023_39934_MOESM7_ESM.xlsx-Fig_S4-Unnamed_1
Genes (21): COL10A1 COL11A1 COL11A2 COL12A1 COL15A1 COL17A1 COL19A1 COL1A1 COL20A1 COL22A1 COL25A1 COL26A1 COL2A1 COL4A1 COL4A5 COL4A6 COL5A1 COL5A3 COL6A5 COL6A6 COL7A1

Column: 41467_2023_39934_MOESM7_ESM.xlsx-Fig_S5-Unnamed_0; 41467_2023_39934_MOESM7_ESM.xlsx-Fig_S5-Unnamed_1
Genes (86): ADIPOQ AGRN AMBN BSPH1 CILP2 COLQ CRIM1 CRISPLD2 CTHRC1 DMBT1 EMILIN2 EMILIN3 FBLN7 FBN3 FGA FGB FGG FNDC1 FNDC7 HMCN2 IBSP IGFBP1 IGFBP5 IGFBP6 IGSF10 KCP LAMA1 LAMA2 LAMA4 LAMB1 LAMB3 LAMB4 LAMC3 LTBP3 MATN1 MATN2 MATN4 MEPE MFAP1 MFAP2 MFAP5 MGP MMRN1 MMRN2 MXRA5 NELL1 NELL2 NID1 NID2 NTN1 NTN5 OIT3 OTOG OTOL1 PCOLCE2 PXDN RSPO1 RSPO4 SBSPON SLIT2 SLIT3 SNED1 SPARCL1 SPON2 SPP1 SRPX SVEP1 TECTA TECTB TGFBI THBS3 THBS4 TINAG TNFAIP6 TNN TNR VIT VWA3A VWA3B VWA5B1 VWA5B2 VWA7 VWDE VWF ZP2 ZP4

Column: 41467_2023_39934_MOESM7_ESM.xlsx-Fig_S6-Unnamed_0; 41467_2023_39934_MOESM7_ESM.xlsx-Fig_S6-Unnamed_1
Genes (112): A2M A2ML1 ADAM12 ADAM18 ADAM2 ADAM20 ADAM21 ADAM22 ADAM28 ADAM29 ADAM32 ADAM7 ADAM8 ADAM9 ADAMTS12 ADAMTS16 ADAMTS18 ADAMTS19 ADAMTS20 ADAMTS4 ADAMTS6 ADAMTS8 ADAMTS9 AMBP ASTL BMP1 CPN2 CST1 CST2 CST3 CST9 CSTB CSTL1 CTSA CTSB CTSC CTSE CTSF CTSH CTSS CTSV F13A1 F13B F2 F9 FAM20A HABP2 HPSE HPSE2 HRG HYAL4 ITIH1 ITIH2 ITIH3 ITIH5 ITIH6 KNG1 KY LOX LOXL2 LPA MASP1 MEP1A MEP1B MMP10 MMP11 MMP13 MMP15 MMP17 MMP19 MMP20 MMP21 MMP24 MMP28 P4HA3 PAMR1 PAPPA PAPPA2 PLG PRSS1 PRSS2 PRSS3 SERPINA1 SERPINA10 SERPINA12 SERPINA4 SERPINA5 SERPINA6 SERPINA7 SERPINA9 SERPINB1 SERPINB10 SERPINB11 SERPINB13 SERPINB2 SERPINB4 SERPINB5 SERPINB7 SERPINE1 SERPINE2 SERPINE3 SERPINF1 SERPINF2 SERPING1 SLPI SPAM1 ST14 TGM1 TGM4 TGM7 TIMP1 TMPRSS15
